Paper: PMC5216924
Source: Rummagene, which extracts columns of genes from supplementary tables. Genes are given as human symbols even where the study used another organism, and not in the table's order.

Column: oncotarget-07-47061-s002.xlsx-Blatt1-BCR_1
Caption: suffix “.1” denotes genes mainly suppressed and “.2” those genes mainly activated (Table I, **Supplementary Table S1**)
Genes (285): AASDHPPT, ABHD10, ACAP2, ACTR6, ADH5, AGGF1, ALG6, ANP32A, AP1AR, AP5M1, ARMC1, ASF1B, ASPM, ATMIN, ATR, AURKA, AURKAIP1, BAG2, BARD1, BBS10, BCOR, BIRC5, BORA, BRCA1, BRD8, BUB1B, C17orf75, C2CD5, C5orf15, C5orf22, C9orf40, CACYBP, CAND1, CASP6, CBX1, CCDC51, CCNA2, CCNB1, CDC20, CDC27, CDC7, CDC73, CDCA3, CDCA8, CDK8, CENPA, CEP55, CEP76, CETN3, CKAP2, CLCN3, CLINT1, CLPX, CNP, COA3, COASY, COIL, COQ9, COX11, CPOX, CRIPT, CSE1L, CTCF, CTR9, CUTC, DCK, DCPH1, DDX23, DERA, DHX29, DLAT, DNAAF2, DPF2, DROSHA, DSCC1, DSN1, DTWD1, DTYMK, DUT, DYNLL1, ECT2, EIF2B4, ELF2, ELP4, ESPL1, EXOC1, FANCG, FANCL, FARSA, FASTKD1, FASTKD3, FEN1, FOSL1, FOXM1, FRAT2, GADD45GIP1, GAPVD1, GCDH, GEMIN6, GET1, GINS1, GPN3, GPSM2, GRSF1, GTF2E1, GTF3C1, HADH, HEATR3, HMBS, HMGB3, HMGN4, HMMR, HPF1, HSPH1, ICE2, IMP3, INTS14, KIF11, KIF14, KIF15, KIF18A, KIF18B, KIF20A, KIF22, KIF2C, KIFBP, LARS2, LBR, LRRC47, LSM2, MAP3K4, MCM10, MCM2, MED20, MEN1, MICB, MORC2, MPHOSPH6, MRFAP1L1, MRPL12, MRPL16, MRPL17, MRPL18, MRPL34, MRPL35, MRPL46, MRPL49, MRPS16, MRPS27, MRPS31, MRPS34, MRS2, MSH2, MSH3, MTIF2, MTX2, MYCBP, NAA40, NARS2, NCAPD3, NCAPH, NDC1, NDC80, NDUFC1, NDUFS3, NEIL3, NEK2, NELFB, NFYB, NIF3L1, NUP37, OIP5, ORC1, ORC2, ORC4, OSBPL11, PAAF1, PAGR1, PARG, PARP2, PARPBP, PBK, PDHB, PEX14, PHB1, PIAS4, PIGF, PLA2G12A, PLK1, PLK4, PMS1, POLA2, POLE2, POP4, POP7, PPAT, PPCS, PPM1B, PPP2R5E, PRC1, PRDM10, PREB, PRMT5, PRP4K, PRPSAP1, PSMC6, PSME4, PTCD3, PUM2, RAB11A, RACGAP1, RAD1, RAD51C, RAD54B, RAD54L, RCN2, RFC3, RFC4, RFC5, RHOT1, RIOK2, RIOX2, RITA1, RMI1, RNASEH2A, RNF34, RTF1, SAC3D1, SACM1L, SAR1B, SAXO6, SEPHS1, SHCBP1, SKP2, SLBP, SLC4A1AP, SMARCAL1, SPAST, SPDL1, SRBD1, SRPK1, SRRD, SRSF4, SRSF8, STAMBP, STIL, STRADA, SUCLA2, TACC3, TARDBP, TBC1D31, TDP1, TDP2, THAP11, THAP7, TMEM97, TOMM70, TRAPPC11, TRIP13, TRMT61B, TROAP, TSN, TTC33, TTI1, TTI2, TTK, TUBD1, TUBG1, UBE2G1, UBTF, UNG, USP13, VPS33B, WBP4, WDHD1, WRAP53, XPO1, ZBED5, ZC3H14, ZNF107, ZNF184, ZNF638, ZNHIT3, ZW10, ZWILCH

Column: oncotarget-07-47061-s002.xlsx-Blatt1-BCR_2
Caption: suffix “.1” denotes genes mainly suppressed and “.2” those genes mainly activated (Table I, **Supplementary Table S1**)
Genes (281): ABCF1, ACP5, ACSL1, ADIPOR2, ADO, AGA, AP2B1, ARF4, ARF6, ARL4C, ARL8B, ATF1, ATF4, ATP2C1, ATP6V0E1, ATP6V1E1, ATP6V1H, AURKB, BACH1, BBIP1, BCAS2, BCL2L13, BNIP2, BUD31, BZW1, C1orf54, C3AR1, C6orf62, CAB39, CAPZA1, CCDC59, CCL4, CCPG1, CD164, CD63, CD86, CDC42, CDC50A, CDK17, CDK7, CEBPB, CEBPG, CENPN, CEP57, CHD1, CHIC2, CHMP2B, CHSY1, CLEC2B, CLIC1, CMTM6, CNIH1, CNIH4, CRIM1, CSGALNACT2, CSNK1A1, CSNK1D, CSTB, CTSB, CYFIP1, CYP20A1, DAZAP2, DCTN5, DDX18, DDX5, DENND4A, DENR, DERL2, DHX15, DIMT1, DOCK2, DUSP11, E2F6, ECD, EDEM1, EIF1, EIF1B, EIF2S1, EIF2S2, EMC7, EMP3, EPRS1, ERBIN, ETF1, ETFDH, FAF2, FBXO28, FRG1, GABARAPL2, GABPB1, GCC2, GCH1, GDI2, GHITM, GMFB, GNAI3, GOLT1B, GOT1, GPR137B, GPR65, GPX4, H3-3B, HECA, HEXA, HEXB, HMGCR, HNMT, HNRNPC, HNRNPK, HSD17B12, HSPA13, HSPA5, IDI1, IFI30, IFNGR1, IFNGR2, IL32, IMPA1, ITM2B, ITPRID2, ITSN2, JMJD1C, JOSD1, KIAA0232, KLF10, LAMP1, LAMTOR3, LARP7, LASP1, LGALS8, LPXN, LRP10, LY75, LY96, LYRM1, LZTS1, M6PR, MAFF, MAK16, MAP1LC3B, MAP2K3, MAPK6, MAPRE1, MARCHF7, MARF1, MATR3, MIS12, MKLN1, MMADHC, MON1B, MORF4L1, MRPL39, MRPS30, MTHFD2, MTMR6, NFE2L2, NFYA, NINJ1, NIPA2, NKAPD1, NOAZFP, NR3C1, NTAN1, NUP88, OSBP, OSBPL8, OSTM1, PDXDC1, PDXK, PIKFYVE, PIP4K2A, PITPNB, PLEKHB2, PLEKHF2, PLXNC1, POLR2D, POMP, PPP2R2A, PPP2R3C, PPP6C, PRKD3, PRNP, PSEN1, PSMD12, PTBP1, PTTG1IP, PXDC1, PYROXD1, RAB1A, RAB21, RAB22A, RAB5A, RAB7A, RAB8B, RAN, RAP2C, RBM15, RBM22, RBMX, RCHY1, RESF1, RHOA, RHOG, RIN2, RNF11, RNF111, RNF4, RNMT, RRAGD, RSL24D1, SAP30BP, SAR1A, SARAF, SAT1, SDCBP, SERINC1, SFPQ, SFT2D2, SGK1, SGPL1, SHMT2, SIRPA, SKP1, SLC25A32, SLC3A2, SMURF2, SNX5, SPECC1L, SRGN, STK17B, SWAP70, TAF9, TARS1, TBC1D15, TFAM, TFEC, THAP1, TLR1, TM9SF3, TMBIM6, TMEM123, TMEM222, TMEM267, TNFRSF14, TNPO1, TOP2B, TOR1A, TOR1B, TRIP12, TSG101, TSPYL1, TVP23B, TXNDC9, UBE2B, UBE2D3, UBL3, UGCG, UPP1, USP12, USP15, USP16, VAMP3, VPS26A, WAPL, WARS1, WBP1L, WDR26, WIPF1, WSB2, YAF2, YARS1, YBX1, YIPF4, YTHDF3, YWHAZ, ZBTB1, ZC3H15, ZEB2, ZHX2, ZNF217, ZNF410

Column: oncotarget-07-47061-s002.xlsx-Blatt1-CD40_1
Caption: suffix “.1” denotes genes mainly suppressed and “.2” those genes mainly activated (Table I, **Supplementary Table S1**)
Genes (285): ABCB11, ABCF3, ACD, ACOX3, ADRA1D, AGFG1, AIMP2, ALCAM, ANAPC10, ANKRD27, ANKRD40, ANXA7, API5, APIP, ARFGEF1, ARHGAP17, ARIH1, ATMIN, BCL10, BID, BRD7, BRIX1, BRMS1, BTN2A2, C12orf43, C1orf35, C8orf33, CAPRIN1, CCDC51, CCT6A, CD160, CD59, CDC25A, CDC5L, CFAP20, CFAP298, CHMP6, CIAPIN1, CINP, CLCN1, CLPX, CMAS, CNPY3, COPS7B, CPSF4, CSF2RB, CTCF, CTR9, CTSC, CTSH, CYC1, DCC, DCLRE1B, DCTD, DDA1, DDRGK1, DDX19A, DDX42, DDX50, DHX30, DLD, DNAAF2, DNAAF5, DNAJA1, DNAJA2, DOCK10, DPH2, EFR3A, EIF2B5, EIF4A3, EIF4E, EIF4ENIF1, EIF4H, ELAC2, ELOVL1, EMC2, EMC8, EPS15, ERCC3, EXOC1, EXOSC4, FARSA, FASTKD3, FBXL15, FEN1, FLVCR2, FNBP1, FTSJ3, G3BP1, GCDH, GCNT4, GFM1, GPN2, GRPEL1, GTF3C2, HCK, HEATR3, HLA-A, HLA-B, HLA-C, HLA-DPB1, HLA-F, HLA-G, HMCES, HNRNPA0, HNRNPF, HNRNPR, HPS6, HSPA14, HSPA4, ICE1, IFRD2, IMP3, IMPDH1, ISOC1, JADE3, KCNJ1, KEAP1, KNOP1, KPNA3, LAMP2, LARS2, LCMT1, LGALS9, LMNB2, LSM12, MAP2K4, MAT2A, MCAT, MCCC2, MCM3, MED22, METAP1, METTL1, MFN2, MGAT2, MICALL1, MINPP1, MRPL12, MRPL17, MRPL34, MRPL39, MRPL46, MRPL58, MRS2, MTHFS, MTIF2, MTMR4, MUS81, NAT10, NBN, NDUFV2, NECAP2, NOC3L, NOC4L, NOL11, NOTCH2, NPAS1, NPL, NSMCE4A, NUBP1, NUDT21, NUFIP1, PALB2, PDCD5, PDHX, PEF1, PEX14, PHB1, PIK3CB, PIK3CD, PLEKHO1, PNLIP, POLR3E, POP4, PPCS, PPP3CA, PRKRA, PRLR, PRPF4, PSMA7, PSMB2, PSMC4, PSMC6, PSME3, PUF60, PWP1, RAB27A, RAB29, RAC2, RAD51C, RAP2B, RARS1, RASSF2, RCN2, RDX, REEP4, RFC2, RFX5, RIOK2, RIOX2, RNF115, RPS6KA1, RPS6KB1, RRP1B, RRP9, RRS1, RSRC2, SAE1, SAMM50, SARS2, SART3, SEC23IP, SEC24B, SEMA3B, SERBP1, SF3B2, SH3BP5, SHLD2, SHQ1, SIX3, SLC25A46, SLC31A2, SLC35B1, SLURP1, SMARCAL1, SNX4, SPIB, SPOUT1, SRPK1, SRSF1, SRSF2, SRSF3, STAM2, STX4, SUGP1, SYNGR2, TACO1, TAF1B, TARDBP, TBK1, TBL3, TCTN3, TESC, TFCP2, THAP11, THOC1, TIMM17A, TIMM23, TMEM165, TMEM243, TMEM70, TOE1, TOMM70, TRA2B, TRAPPC3, TRIM44, TRIP13, TRIP4, TRPM3, TTC4, TUBG1, TYMS, UAP1, UBAC1, UBE2L3, UBE3B, UBE3C, UBTF, UCHL3, UCK2, UMPS, VRK1, WBP11, WDR1, WDR18, WDR3, WDR41, YARS2, YIF1A, ZBTB11, ZC3H14, ZFR, ZNF672, ZNF706

Column: oncotarget-07-47061-s002.xlsx-Blatt1-CD40_2
Caption: suffix “.1” denotes genes mainly suppressed and “.2” those genes mainly activated (Table I, **Supplementary Table S1**)
Genes (68): ACAP2, ADCY10, ADORA1, ADRA2C, AKAP4, ALOX12B, ANKRD2, APOC4, ATP6V1B1, CATSPERB, CCNJL, CELA2B, CLCN7, CNPY4, CYP2A13, DCLK2, DHX29, DUSP9, EPB41L1, EXOSC1, FKBP6, GNG7, GPATCH2, H2AC15, HDAC11, HGFAC, HGH1, HOXC13, HP, HTR5A, IGFBP5, KCNJ5, KCNQ1, LTB4R2, MYCN, NHEJ1, NHERF2, NPHS1, NPPA, NRXN2, OR3A2, PAX3, PBOV1, PCYT1B, PDGFRA, PICK1, PLCH2, PTCRA, RBP3, ROM1, SCN2B, SDK2, SIRT5, SLC34A1, SLC38A3, SLC9A3, SNCG, SOX15, STMN3, SULT4A1, TASP1, TBL2, TLX2, TOGARAM1, TRIM17, UCP3, WNT8B, ZNF205

Column: oncotarget-07-47061-s002.xlsx-Blatt1-IL21_1
Caption: suffix “.1” denotes genes mainly suppressed and “.2” those genes mainly activated (Table I, **Supplementary Table S1**)
Genes (147): ABHD3, AGPAT5, AHCTF1, AIRIM, ANAPC10, ANKRD27, ANKRD40, APIP, ATF2, ATG101, ATP11B, BANP, BTAF1, C11orf58, CAAP1, CCT6A, CDC42EP3, CEBPZ, CEP170, CEP57, CHORDC1, CNIH1, CSTF3, CUL4A, DDI2, DDX50, DENR, DICER1, DNAAF2, DNAJA1, DNAJB14, DNAJC7, DYNC1LI1, EIF3J, EIF4E, ELOC, ENOPH1, EOGT, ETFA, EXOSC4, FASTKD3, FBXL4, FBXW2, FUBP3, GNL2, GPALPP1, GSPT1, GTF2H1, HAUS3, HIRA, HNRNPD, HNRNPU, HSPA4, HSPA8, JRKL, KIAA0753, KIF23, KLHL2, KRR1, LARP4, LIN37, LUC7L3, MAGOH, METAP1, MFSD1, MLX, MPHOSPH10, MTERF3, MTO1, NMD3, NOC3L, NOL7, NPTN, NUDC, NUP50, NUP54, PCNP, PCNX4, PIBF1, PNN, POLR3E, POP1, PPWD1, PRPF38B, PSMC6, PSMD12, PUS1, QTRT2, RABGGTB, RARS1, RBM25, RBM28, RCHY1, RECQL, REV1, RIOK2, RPAP3, RRS1, RSRC2, SART3, SDHAF1, SEC24B, SEPHS2, SERBP1, SGMS1, SLC30A5, SLC35A1, SLF2, SNW1, SOAT1, SRSF1, SSB, SUCLA2, SUV39H2, TAF1A, TAF2, TBK1, TCERG1, TIMM17A, TIMM9, TM9SF3, TMED5, TMEM165, TMEM33, TNFAIP8, TRA2B, TRAPPC8, TSLIG2, TTI1, TXNL1, UBXN2B, UNC50, USP8, UTP11, UTP6, VEZF1, WDR3, XPOT, YEATS2, YME1L1, ZBTB11, ZC3H15, ZCCHC8, ZDHHC13, ZDHHC6, ZMYM4, ZNHIT6

Column: oncotarget-07-47061-s002.xlsx-Blatt1-IL21_2
Caption: suffix “.1” denotes genes mainly suppressed and “.2” those genes mainly activated (Table I, **Supplementary Table S1**)
Genes (13): APOL6, CXCL10, IFI44, IFI44L, IFIT1, IFIT3, IFITM1, IFITM3, IRF1, MX1, OASL, RSAD2, STAT1

Column: oncotarget-07-47061-s002.xlsx-Blatt1-BAFF_1
Caption: suffix “.1” denotes genes mainly suppressed and “.2” those genes mainly activated (Table I, **Supplementary Table S1**)
Genes (253): ABHD3, ACD, ACIN1, ACOT7, ACTR6, ACYP1, ADK, AHCTF1, AHSA1, AIRIM, AK2, ANKRD17, ARL6IP4, ASCC3, ASPM, ATAD2, ATR, ATXN2, BAZ1A, BMS1, BPTF, BRAP, BRCA1, BRD7, BUB1B, CACNA1S, CACYBP, CBX1, CCDC91, CCNE1, CCT6A, CEBPZ, CENPE, CENPF, CEP104, CEP63, CHAF1A, CHCHD3, CHD8, CHERP, CHORDC1, CISD1, CKAP5, CMAS, CPSF6, CSF3, CSTF3, CTNNBL1, DAZAP1, DDX23, DDX49, DDX52, DHFR, DHX30, DLX2, DNA2, DNAAF2, DNAJC13, DNM1L, DROSHA, DUOX2, DUT, E4F1, EBNA1BP2, EDF1, EED, EIF2B3, EIF3A, EIF5B, ERCC3, ESPL1, EXO1, EXOSC10, EXOSC7, EXOSC9, FABP5, FASTKD3, FIP1L1, GNB1, GPN3, GRPEL1, HAT1, HAUS6, HNRNPD, HNRNPH1, HNRNPH3, HSPA4, HSPE1, HSPH1, IARS2, IK, IMMT, ITGB1BP1, KIF14, KIF18B, KIF20B, KIN, KPNB1, KTN1, LIG1, LIN37, LRRC40, LSM14A, LSM6, LUC7L2, LUC7L3, MAGOH, MAVS, MCCC2, MCM10, MED24, MED4, MELK, MKI67, MPHOSPH10, MRFAP1L1, MRPS15, MSH2, MSH3, MTDH, MTERF3, MTHFD1, NAA16, NASP, NCAPD3, NCAPG2, NCAPH, NCOA6, NCOR1, NDUFB8, NDUFS1, NDUFS8, NELFA, NEMF, NIPBL, NKTR, NSD2, NSMCE4A, NUCLEOLIN, NUDC, NUP107, NUP133, NUP43, ORC6, PABPN1, PAICS, PARPBP, PCLAF, PDCD5, PDHB, PFAS, PHF3, PHIP, PIAS4, PIBF1, PIDD1, PLK4, PNN, POLD1, POLR2B, POLR2E, POLR2F, POLR3K, PPIG, PPIH, PPP1R12A, PPP2R5E, PPWD1, PRDX3, PRP4K, PRPF19, PRPF3, PRPF38B, PRR11, PSMC6, PSMD1, PSMD14, PSPC1, RAD50, RAD51AP1, RANGAP1, RCBTB1, RECQL, RECQL4, REV1, REXO4, RIOK2, ROCK1, RPAP3, RPIA, RSF1, RTRAF, RUVBL1, SAFB, SAFB2, SAP30L, SAR1B, SART3, SCRIB, SEC24A, SKIC8, SLC4A1AP, SLIRP, SLTM, SMARCA4, SMC2, SMC3, SMS, SNRNP25, SNRPF, SNX1, SPAG5, SPC25, SPDL1, SPEN, SREK1, SRRM1, SRSF1, SS18L1, SSB, SSRP1, ST13, STK39, SUCLA2, SUPT16H, SYNCRIP, TACC3, TAF2, TAF5, TCERG1, TCOF1, TCP1, TECR, TOP1, TOP2A, TOPBP1, TPR, TRIM24, TSLIG3A, TTI1, UBE2K, UCHL5, UPF2, USP24, USP48, WBP4, WDHD1, WDR18, YY1, YY1AP1, ZC3H13, ZFC3H1, ZNF146

Column: oncotarget-07-47061-s002.xlsx-Blatt1-BAFF_2
Caption: suffix “.1” denotes genes mainly suppressed and “.2” those genes mainly activated (Table I, **Supplementary Table S1**)
Genes (114): ADAMTS7, ADCY10, ADGRF1, AGER, AGRN, ALPI, AMBN, AP3D1, ASIC1, ATP2B3, BBOX1, BICC1, CABP2, CACNA1E, CADM4, CAMKV, CCL27, CCR3, CDHR5, CLBA1, CNTNAP2, CPLX2, CRTAC1, CRYBB2, DDX25, DLG4, DNAH9, DNAJC28, DUSP26, ENPP3, EPB41L1, EPHB4, FBXL12, FGF20, GDF2, GJA3, GNG7, GPR37L1, GRAP2, GRIN2A, GUCA1B, HOXA3, HOXD10, HSD3B2, HSPB2, IFT140, INKA2, KRT15, KRT16, KRT83, LCN1, LMAN1L, LRAT, MAPT, MATN4, MLXIPL, MUC6, MYH15, MYL10, NDST1, NFASC, NGFR, NHERF2, NLGN3, NPTXR, NR0B1, NR2E3, OPRD1, OR11A1, OR7C1, OSGIN1, PCDH1, PCYT1B, PDGFB, PFKFB4, PKLR, PRB3, PSG3, PTPRU, RAX, RGS12, RGS7, RHO, RNLS, S100A14, SCNN1A, SH2D4A, SHB, SLC14A2, SLC18A3, SMIM7, SOX14, SOX15, SPAG9, STBD1, SYN2, TACR2, TAS2R9, TBKBP1, TGFB2, TGFBRAP1, TNXB, TP53TG5, TPPP3, TRIM49, TRPV6, TSKS, UBTD1, UTP14C, VCX2, VRTN, WIF1, WNT8B, XPNPEP3

Column: oncotarget-07-47061-s002.xlsx-Blatt1-LPS_1
Caption: suffix “.1” denotes genes mainly suppressed and “.2” those genes mainly activated (Table I, **Supplementary Table S1**)
Genes (35): ADAMTSL2, BARX1, C2orf72, CDKN2B, CEBPE, CYP11B2, DOHH, ELAVL3, EPO, FOXC2, FOXE1, FOXO4, GJA8, GPR32, GRK1, INKA2, KRT3, LAMA1, LRIT1, MEGF8, MTHFR, NIN, PLEKHA4, PRDM8, PSD, PTPRS, SIX5, SLC2A4, SNAPC2, TEX11, TMEM179B, TONSL, TSHZ2, ZCCHC4, ZNF646

Column: oncotarget-07-47061-s002.xlsx-Blatt1-LPS_2
Caption: suffix “.1” denotes genes mainly suppressed and “.2” those genes mainly activated (Table I, **Supplementary Table S1**)
Genes (31): ABO, ADORA1, APCS, CEMP1, CRTAC1, FAF1, GABRD, GRIN2B, KCNJ5, MAP1LC3C, MMP16, NFIX, NHERF2, NR2E3, NRDC, NRXN2, OPRL1, PDGFB, PDIA2, PKLR, POU2AF1, POU4F3, PSPN, SLC34A1, SNCA, SPTB, STMN3, SYT5, TLX2, WFDC8, ZNF205

Column: oncotarget-07-47061.nxml--Gene_symbol
Caption: Table **III**  Genes involved in different aspects of cell cycle regulation as described by guided clustering for BCR.1CD10+ tonsilar B cellsASPMATMINAURKABARD1BCORBIRC5/SurvivinBRCA1BUB1B/MAD3L/BUBR1C12orf52C13orf34/boraCCNA2CCNB1CDC20CDC27CDC7CDCA3CENPACETN3COBRA1COILCSE1LDSCC1DSN1ECT2/ARH-GEF31ESPL1FANCGFANCLFOSL1/FRA1FOXM1FRAT2GADD45GIP1HMMR/RHAMMKIAA0406KIF11/KSP/Eg5KIF14KIF15KIF18AKIF18BKIF20AKIF22KIF2C/MCAKMINAMYCBPNEK2NCAPD3NCAPHNDC80OIP5PARP2PBK/TOPKPLK1PLK4/STK18PMS1PRC1PRDM10PUM2RAD1FANCO/RAD51CRAD54BRAD54LRFC3RMI1RNASENSAC3D1SKP2SPASTSTILSTRADASTRA13/FANCM/CENP-XTACC3TTK/MPS1TUBG1UBE2G1ZW10
Genes (61): ASPM, ATMIN, AURKA, BARD1, BCOR, BRCA1, CCNA2, CCNB1, CDC20, CDC27, CDC7, CDCA3, CENPA, CETN3, COIL, CSE1L, DROSHA, DSCC1, DSN1, ESPL1, FANCG, FANCL, FOXM1, FRAT2, GADD45GIP1, KIF14, KIF15, KIF18A, KIF18B, KIF20A, KIF22, MYCBP, NCAPD3, NCAPH, NDC80, NEK2, NELFB, OIP5, PARP2, PLK1, PMS1, PRC1, PRDM10, PUM2, RAD1, RAD54B, RAD54L, RFC3, RIOX2, RITA1, RMI1, SAC3D1, SKP2, SPAST, STIL, STRADA, TACC3, TTI1, TUBG1, UBE2G1, ZW10
